Source: Rummagene, which extracts columns of genes from supplementary tables. Genes are given as human symbols even where the study used another organism, and not in the table's order.

Genes (10): F13B SP4 F10 SP2 SP1 CD1C SP5 F7 SP6 F8
Column: kbie-09-01-1325041.nxml--Primers

Paper: PMC5972938
